Paper: PMC3217937 (part 9 of 20)
Source: Rummagene, which extracts columns of genes from supplementary tables. Genes are given as human symbols even where the study used another organism, and not in the table's order.

Column: 1756-0500-4-471-S5.XLS-sourceBatch660110-Barrett_s_esophagus_vs_normal_Kimchi_E_T_et_al
Caption: In the total of 7**5**  Additional file 5Table S4. 72 differentially expressed gene sets  Click here for file
Genes (2469): AADAC AAGAB AAK1 ABCA6 ABCB1 ABCC3 ABCC6 ABCE1 ABCF1 ABCF2 ABHD11 ABHD17A ABHD2 ABHD5 ABLIM3 ABR ACAA2 ACADS ACE ACHE ACLY ACOT9 ACOX3 ACP2 ACRV1 ACSL5 ACTN3 ACTN4 ACY1 ACYP2 ADAM18 ADAM19 ADAM22 ADAM28 ADAM29 ADAMTS1 ADAMTS8 ADAP1 ADAR ADCK2 ADCY10 ADCYAP1 ADD1 ADGRE1 ADGRL4 ADH1C ADH6 ADIPOR1 ADK ADM2 ADORA3 ADPGK ADPRH ADPRM ADRA1D ADRA2A ADRB3 AFF3 AGAP2 AGBL5 AGFG1 AGFG2 AGK AGO4 AGPAT2 AGPAT4 AGR2 AGRN AGT AHI1 AHNAK AHNAK2 AHR AK4 AKAP13 AKAP3 AKAP4 AKAP6 AKAP9 AKR1C3 AKR7A2 AKR7A3 AKT2 AKTIP ALAD ALCAM ALDH1L1 ALDH3A2 ALDH4A1 ALDH5A1 ALDH7A1 ALDH9A1 ALDOB ALDOC ALG5 ALLC ALPK1 ALX1 AMBN AMFR AMOTL2 AMPD2 ANAPC5 ANGEL1 ANGEL2 ANK1 ANK2 ANKRD36B ANKRD40CL ANKRD6 ANO1 ANPEP ANXA10 ANXA13 ANXA4 ANXA5 ANXA9 AOPEP AP1S1 AP2A2 AP2B1 APAF1 APBB2 APLP2 APMAP APOBEC1 APOBEC3A APOBEC3B APOE APOL1 APOL2 APOL6 APOM APOOL APP APTX AQP4 AR ARAF ARAP1 ARAP3 AREG ARF4 ARF5 ARFGAP1 ARFGAP2 ARFRP1 ARHGAP1 ARHGAP10 ARHGAP17 ARHGAP26 ARHGAP28 ARHGAP44 ARHGEF10L ARHGEF16 ARHGEF2 ARHGEF26 ARHGEF4 ARID1A ARID5A ARK2N ARL14 ARL2BP ARL4C ARL6IP1 ARL6IP4 ARL8B ARMC7 ARMCX3 ARMH3 ARNT ARPC1B ARSF ASAH1 ASAP2 ASAP3 ASB6 ASH1L ASIC1 ASRGL1 ASS1 ATF2 ATF3 ATF5 ATF7 ATF7IP2 ATG101 ATP11A ATP13A2 ATP13A3 ATP2A3 ATP2B1 ATP5PD ATP5PF ATP6V0A2 ATP6V0E1 ATP6V1D ATP6V1G2 ATP7B ATP8A2 ATP8B1 ATPAF2 ATRX ATXN10 ATXN2L AURKA AUTS2 AVP AXIN1 B2M B3GALNT1 B3GALT4 B3GAT1 B4GALT4 B9D1 BACE2 BAD BAG3 BAG6 BAIAP2 BAK1 BAMBI BATF BAX BBS10 BBS7 BCAP29 BCAT2 BCKDHA BCKDHB BCL10 BCL11A BCL2L14 BCL2L2 BCS1L BEAN1 BEX4 BFAR BGLAP BID BIN1 BIN3 BIRC3 BLK BLOC1S1 BLVRA BMP2 BMP7 BMP8B BMS1 BMX BNIP1 BNIP3 BNIP3L BOLA1 BPY2 BRD3OS BRD8 BRF2 BRME1 BSG BST2 BTF3 BTN3A1 BTN3A2 BTN3A3 BTNL8 BTRC C11orf24 C14orf93 C1orf115 C1orf50 C2orf42 C2orf72 C3orf52 C4BPB C6 C9orf40 CA1 CA2 CAB39L CABIN1 CABP1 CABYR CACNA1G CACNA1H CACNB3 CADM1 CADM4 CALB1 CALB2 CALM1 CALML4 CALML5 CAMK1G CAMK2G CAMSAP1 CAMSAP2 CANT1 CAP1 CAPN7 CAPN9 CARD10 CARD14 CARS1 CASK CASKIN2 CASP5 CASP6 CASP7 CASQ1 CBFA2T2 CBL CBLB CBLN1 CBR3 CC2D1A CCDC22 CCDC28B CCDC51 CCDC6 CCDC68 CCDC88C CCL20 CCNF CCRL2 CCT6B CD151 CD1A CD1E CD207 CD22 CD3G CD40 CD44 CD55 CD59 CD84 CD8B CD93 CD99 CDC14B CDC25B CDC42 CDC42BPA CDC42EP2 CDC5L CDH11 CDH17 CDH22 CDH5 CDHR1 CDHR2 CDHR5 CDIP1 CDK11A CDK12 CDK13 CDK19 CDK2 CDK5RAP3 CDKN1A CDR2 CDR2L CDX1 CEACAM21 CEBPB CELSR1 CELSR2 CELSR3 CEMIP CEMIP2 CEP104 CEP15 CEP43 CEP55 CEP72 CERS2 CES3 CFAP20 CFAP45 CFAP74 CFB CFHR4 CFI CFL1 CFTR CH25H CHAD CHD1L CHD3 CHD4 CHD7 CHEK1 CHIA CHIT1 CHKA CHKB CHN2 CHP2 CHPF2 CHRNA1 CHRNA3 CHRNA4 CHST5 CHST7 CHSY1 CIB1 CIB2 CIDEA CIDEC CIITA CIRBP CIRSR CITED2 CKLF CLCA1 CLCC1 CLCF1 CLCN4 CLCN7 CLDN10 CLDN14 CLDN15 CLDN18 CLDN3 CLDN8 CLEC4M CLIC1 CLIP4 CLK3 CLMN CLN3 CLN6 CMC4 CMKLR1 CMTM6 CNGB1 CNIH3 CNNM2 CNOT1 CNPY2 CNTN5 CNTN6 COA1 COG4 COL1A1 COL4A1 COL5A2 COL6A1 COMT COPA COPG1 COPS6 COPS7A COPS7B COPS8 COQ3 CORO7 COTL1 COX10 COX17 COX5B COXFA4L2 CPA4 CPD CPM CPSF1 CPSF4 CPTP CRAT CRB1 CRCP CREB3 CREB3L1 CRHR1 CRIP1 CRIP2 CRKL CROT CRTAC1 CRYAB CS CSAD CSDC2 CSF2RB CSRP2 CTBP1 CTBP2 CTDSP2 CTSC CTSE CTSH CTSO CTSS CTSZ CTTN CUEDC1 CUL7 CUTC CXCL1 CXCL2 CXCL3 CXCL6 CXCL8 CYB561D2 CYBA CYFIP1 CYP11A1 CYP11B2 CYP17A1 CYP2A6 CYP3A5 CYP3A7 CYP4B1 CYP7B1 CYTH2 CYTIP DAB2 DACH1 DALRD3 DAO DAP DBP DCAF7 DCHS1 DCT DCTN3 DCTN4 DCXR DDAH1 DDC DDT DDX21 DDX23 DDX24 DDX39B DDX60 DEAF1 DEDD DEF8 DELE1 DENND1A DENND4B DERL2 DGCR2 DGKD DGKZ DHX15 DIS3 DLAT DLG4 DLK2 DMAC2L DMBT1 DMC1 DMD DNAH3 DNAH9 DNAJA1 DNAJA2 DNAJB12 DNAJC15 DNAJC3 DNAJC4 DNAJC6 DNMBP DOCK1 DOCK6 DOCK9 DOK4 DPH5 DPP3 DPP4 DPY19L1 DPYS DRAM1 DRD2 DRG1 DRG2 DSG2 DSTYK DTX4 DTYMK DUSP21 DUSP22 DUSP3 DUSP4 DUSP6 DUSP8 DUX1 DVL2 DYNC1LI2 DYNC2H1 DYNLRB1 DYNLT1 DYRK1A DYRK3 DZIP3 E2F3 ECE1 ECH1 ECHDC2 EDEM3 EDN1 EDRF1 EED EEF1A2 EEF1B2 EFCAB11 EFHD2 EFNA5 EFNB1 EFNB2 EFS EGLN2 EGR4 EHD1 EHD3 EIF2B4 EIF3B EIF3D EIF3L EIF4EBP1 EIF4EBP2 EIF4ENIF1 EIF4G3 ELAC2 ELAPOR1 ELAVL4 ELF4 ELMO2 ELP6 EMC3 EMID1 ENC1 ENG ENPP2 ENPP4 ENSA ENTPD4 ENTPD6 ENTPD7 EPB41L3 EPB41L4B EPCAM EPHA1 EPHB1 EPHB2 EPHB4 EPHB6 EPHX1 EPM2A EPO EPPK1 EPS8L3 ERAP1 ERBB3 ERCC6 ERG ERN2 ERP44 ESPN ESRRG ESS2 ETNK1 ETNK2 ETS2 ETV1 EVI2B EWSR1 EXD2 EXOC7 EXOSC2 EXOSC5 EXT1 EXT2 EYA1 EYA2 EZH1 EZR F2R F2RL1 F3 F5 FA2H FABP1 FAH FAHD2A FAM120A FAM149B1 FAM162A FAM169A FAM171A1 FAM184A FAM234B FAM53C FAM76A FANCA FAR2 FARP1 FAT1 FBP1 FBRS FBXL18 FBXO2 FBXO4 FBXO42 FBXO9 FBXW10B FBXW12 FCER1A FCGRT FCN2 FECH FEN1 FERMT1 FETUB FEZ1 FEZ2 FGD1 FGF1 FGF12 FGF20 FGF6 FGFR1 FGFR2 FGFR3 FGFR4 FGGY FH FHL2 FHOD1 FKBP11 FKBP1A FKBP1B FKBP4 FKBP8 FLI1 FLII FLNB FLOT2 FLRT3 FLVCR2 FMO3 FMO5 FMR1 FN1 FNDC3B FNDC4 FNTB FOS FOSB FOSL2 FOXA2 FOXB1 FOXL2 FRAT1 FRMD4B FSD1 FST FUBP1 FUCA1 FUS FUT4 FUT8 FUT9 FYN FZD5 G0S2 GAB1 GAB2 GABARAPL2 GADD45B GAK GALC GALK2 GALNT10 GALNT2 GALNT6 GAMT GART GAS7 GATA6 GATD3 GBP1 GCAT GCDH GCNT1 GCNT3 GDF10 GDF2 GDF9 GDPD2 GDPD5 GEMIN6 GEMIN8 GFAP GFPT1 GFRA2 GFRA3 GFUS GGA2 GGA3 GGT1 GHRH GID4 GID8 GIMAP6 GJB1 GJD2 GK GK3 GKN1 GLB1 GLG1 GLIPR1 GLRX GLS GLS2 GLUL GM2A GMFB GMFG GMPPA GNA11 GNAL GNAS GNB1 GNG4 GNL3L GOLGA4 GOLGA6A GOLM1 GOSR1 GOT1 GP2 GPA33 GPATCH4 GPC1 GPD2 GPI GPLD1 GPM6B GPNMB GPR135 GPR137 GPR153 GPR17 GPR35 GPR39 GPR4 GPR45 GPR63 GPR85 GPRC5A GPRC5C GPS1 GPX2 GPX3 GRAMD1B GRB10 GREM1 GRIA2 GRIK1 GRIN2A GRK1 GRK5 GRK6 GRM6 GSDMB GSDMD GSK3B GSN GSPT1 GSTA1 GSTA4 GSTM4 GTF2A1 GTF2E2 GTF2H3 GTF2H5 GTF3C1 GTPBP4 GTPBP8 GTSE1 GUCA1B GUCY2C GUSB H1-1 H2AX H2BC11 H3C11 HABP2 HAPLN1 HAUS4 HAUS5 HBEGF HBP1 HBQ1 HCN4 HDAC11 HDAC5 HDGF HDLBP HEBP1 HEBP2 HECTD3 HECTD4 HEG1 HEPH HEXA HEXB HEXIM1 HFE HGD HGF HHEX HHLA2 HIC2 HIF3A HIKESHI HIPK3 HK1 HKDC1 HLA-B HLA-C HLA-DMA HLA-DPA1 HLA-DQB2 HLA-E HLA-F HLA-G HLF HMBS HMGCS2 HMGXB3 HNF1B HNF4A HNMT HNRNPA2B1 HNRNPC HNRNPK HNRNPU HOXA10 HOXA2 HOXA4 HOXA5 HOXB2 HOXB6 HOXB7 HOXC10 HOXD13 HOXD3 HPCA HPCAL1 HPS1 HRH1 HRH2 HS3ST3A1 HSD17B10 HSD17B11 HSD17B2 HSF1 HSP90AA1 HSP90B1 HSPA12A HSPA2 HSPA5 HSPB8 HSPG2 HTATIP2 HTR1D HUWE1 HYAL1 HYOU1 IBSP ICA1 ICAM2 ID1 ID2 ID4 IDH3G IDS IER5 IFI27 IFI30 IFI35 IFI44 IFITM1 IFITM3 IFNA14 IFNA4 IFNAR2 IFNGR1 IFT46 IFT52 IGBP1 IGF2BP2 IGF2R IGFALS IGFBP3 IGSF3 IKBKG IKZF2 IL13RA1 IL15 IL15RA IL17A IL17RB IL17RC IL1B IL1R2 IL23A IL27RA IL32 IL36A IL36G IL6R ILF3 IMPA2 INA INF2 ING4 INPP4B INPP5B INPP5D INPP5E INPP5K INSL6 INSR IP6K2 IPO9 IQCE IQCK IQGAP2 IRF8 ISG15 ISG20 ITFG2 ITGA2B ITGA3 ITGA6 ITGAE ITGB1 ITGB3 ITGB4 ITGB5 ITPKA ITPR3 ITPRID2 IVNS1ABP JADE3 JAK1 JMJD6 JOSD1 JPH2 JRK KANK1 KANSL3 KAT5 KAT6B KAT7 KAT8 KAZALD1 KCMF1 KCNA2 KCNA5 KCNAB1 KCNJ14 KCNJ2 KCNK1 KCNK5 KCNN4 KCNQ1 KCNQ2 KCNQ3 KCNS1 KCNV2 KCTD14 KCTD15 KCTD2 KCTD20 KDELR2 KDELR3 KDM4B KDM5A KDM6B KEAP1 KHSRP KIAA0040 KIAA0513 KIAA0586 KIF13B KIF23 KIF25 KIF3B KIR2DL3 KIR2DL4 KIR2DS2 KLF2 KLF8 KLHDC3 KLHDC8A KLHL12 KLHL18 KLHL21 KLHL24 KLHL36 KLHL41 KLRC3 KPNA2 KRT1 KRT18 KRT2 KRT20 KRT31 KRT32 KRT33A KRT34 KRT7 KRT8 KRT85 KRT86 KYNU L3MBTL1 LAG3 LAMA3 LAMA5 LAMB3 LAMC2 LAMC3 LAMP1 LANCL1 LAP3 LAPTM4A LAPTM4B LARGE1 LARP1 LASP1 LDAF1 LDOC1 LEFTY1 LEP LEPR LEPROT LEPROTL1 LGALS2 LGALS3BP LGALS4 LGALS9 LHFPL2 LHPP LIAS LIF LIMA1 LIN7B LIPF LIPG LITAF LMCD1 LMNB1 LPCAT1 LPCAT3 LPCAT4 LPIN1 LPIN2 LRFN3 LRFN4 LRP10 LRP2BP LRRC20 LRRC23 LRRC31 LRRC32 LRRC36 LRRC40 LRRC59 LRRC61 LRRC8D LRRFIP1 LSM14B LSM4 LTA4H LTB LTBP4 LTF LUM LXN LY6G6C LYN LYZ MAB21L1 MAB21L4 MACF1 MACROD1 MACROH2A1 MACROH2A2 MAF MAFB MAFG MAGED1 MAGEL2 MAML3 MAN2A2 MAP1S MAP2K1 MAP2K3 MAP2K7 MAP3K11 MAP3K12 MAP3K5 MAP4 MAPK14 MAPK7 MAPK8IP1 MAPK8IP3 MAPKAPK2 MAPKBP1 MAPRE2 MAPRE3 MAPT MARCKSL1 MARK4 MAST3 MAT2A MAU2 MAX MAZ MBD2 MBD4 MBIP MBP MBTPS1 MBTPS2 MCCC1 MCF2L MCHR1 MCL1 MCM3AP MCOLN1 MCTP1 MDK MEAK7 MECOM MECR MED21 MEGF8 MEIS1 MEOX1 MEOX2 MEP1A MERTK MET METTL18 METTL25B MFHAS1 MGAT1 MGAT3 MGAT4B MGLL MGMT MICAL1 MICALL2 MID2 MINPP1 MIPEP MISP MKI67 MKNK2 MKS1 MLANA MLEC MLH3 MLLT11 MLPH MLXIP MMADHC MMP1 MMP15 MMP16 MMP19 MMP3 MOB3B MOCS1 MOSPD1 MOSPD3 MOXD1 MPI MPL MPP1 MPV17 MR1 MRM3 MRPL11 MRPL39 MRPL46 MRPS27 MRPS35 MSR1 MSRA MST1 MST1R MSX2 MT1X MTA1 MTA2 MTERF4 MTHFD2 MTHFD2L MTMR1 MTMR11 MTMR7 MTMR8 MTSS2 MUC13 MUC2 MUC3A MUC3B MUC5AC MUC5B MUC6 MVP MXI1 MYBPC3 MYDGF MYF6 MYH9 MYL10 MYL6B MYO10 MYO15A MYO15B MYO1B MYO1C MYO7A MYO7B MYO9B MYOZ1 MYRF MZT2A MZT2B N4BP3 NAAA NAB2 NACA NADK NAGK NAIP NANS NAP1L2 NAPA NARS1 NAT1 NAT2 NCBP2 NCKAP1 NCKIPSD NCLN NCOR2 NCR2 NCS1 NDRG2 NDST2 NDUFA2 NDUFA8 NDUFAF4 NDUFB11 NDUFB3 NDUFB4 NDUFC1 NDUFS7 NDUFS8 NECTIN1 NECTIN2 NEDD9 NEFL NEK3 NEU2 NF1 NF2 NFAT5 NFATC1 NFATC2IP NFIB NFIC NFKB2 NFKBIL1 NFRKB NFX1 NFYA NFYC NGLY1 NHP2 NIPA2 NISCH NIT2 NKIRAS2 NKTR NKX2-1 NKX3-1 NKX3-2 NLRX1 NNMT NOD1 NOL3 NOP56 NOTCH2 NOTCH3 NOVA1 NOX1 NPAS3 NPC1L1 NPDC1 NPEPL1 NPEPPS NPFF NPFFR1 NPHP1 NPPA NQO1 NR0B1 NR0B2 NR1H3 NR1I2 NR1I3 NR2F2 NR2F6 NR4A1 NR4A2 NR5A2 NR6A1 NRBP1 NRF1 NRG1 NRG2 NRIP1 NRTN NSD2 NSFL1C NSMF NSUN5 NT5DC2 NT5E NT5M NTAN1 NTRK3 NUBP2 NUDT21 NUDT3 NUMA1 NUP214 NUPR1 NVL NXF3 OASL OCM2 ODC1 OGDHL OGFRL1 OLFM4 OR2H2 OR7A10 OR7C1 ORAI2 ORAI3 OSBPL3 OSER1 OSGEPL1 OSM OSMR OTC OTULINL OXLD1 P2RX2 P2RX4 P3H2 PACRG PADI1 PADI2 PADI3 PAFAH1B1 PAFAH1B2 PAIP2B PAK1 PAK5 PANX1 PAPPA PAPSS2 PARD3 PARP11 PARP12 PARP16 PARP3 PARP6 PARP8 PARVB PAWR PAX3 PBLD PCBD1 PCBP1 PCCA PCDH12 PCDH9 PCDHA3 PCDHB1 PCLAF PCLO PCM1 PCMT1 PCP4 PCSK6 PCYT1A PDCD1LG2 PDCD6 PDE4C PDE4D PDE4DIP PDE6A PDE6D PDGFA PDIA2 PDIA3 PDIA4 PDIA5 PDK2 PDK3 PDLIM2 PDPR PDZD2 PDZD7 PEA15 PEBP1 PECAM1 PEMT PEX10 PEX14 PEX19 PFKFB1 PFKFB2 PGAM2 PGAP2 PGC PGCKA1 PGGHG PGK1 PGM1 PGM3 PGPEP1 PGR PHAF1 PHC1 PHC2 PHC3 PHF11 PHF20L1 PHGDH PHKA1 PHKG2 PHLDA2 PHOX2A PHTF1 PHTF2 PHYHIP PI4K2A PIEZO2 PIGC PIGR PIK3R2 PIK3R3 PIK3R5 PINK1 PIP4K2B PIP5K1A PIP5K1B PIR PITPNA PITPNM1 PKNOX2 PKP2 PLA1A PLA2G10 PLA2G12A PLA2R1 PLAAT1 PLAAT2 PLAAT3 PLAAT4 PLAGL1 PLAGL2 PLAT PLAUR PLCB3 PLCE1 PLCL2 PLCXD1 PLD1 PLEC PLEK2 PLEKHB2 PLEKHH3 PLIN2 PLOD1 PLOD3 PLS1 PLSCR1 PLSCR2 PLVAP PLXNB3 PLXND1 PML PMM1 PMM2 PMP22 PNLIPRP2 PNO1 PODXL POLD3 POLDIP3 POLE3 POLR2A POLR2E POLR2I POLR2J2 POLR3C POLR3G POMC PON2 POSTN POU2AF1 POU2F2 POU3F1 POU4F1 POU4F2 POU4F3 POU6F1 PPARG PPDPF PPFIA3 PPFIBP2 PPIC PPM1F PPOX PPP1R14D PPP1R3D PPP1R7 PPP2R2B PPP2R5A PPP2R5B PPP2R5C PPP2R5D PPP3CC PPP6R1 PQBP1 PRB4 PRDM2 PRDM9 PRDX2 PRDX6 PREP PREX2 PRICKLE3 PRKAB1 PRKAG1 PRKCA PRKCE PRLR PRM1 PROCR PROM1 PRPF6 PRPSAP1 PRR11 PRR15L PRR16 PRR3 PRR5 PRRG1 PRRX2 PRSS23 PSEN1 PSG6 PSKH1 PSMA1 PSMB10 PSMB2 PSMB8 PSMB9 PSMD1 PSMD8 PSME2 PSME3IP1 PSME4 PSPH PSRC1 PTCD2 PTGER1 PTGER2 PTGER4 PTGIS PTHLH PTK2 PTK2B PTMS PTN PTP4A2 PTPN18 PTPN21 PTPRB PTPRCAP PTPRG PTPRH PTPRJ PTPRK PTPRN2 PTTG1IP PUDP PUS3 PWP1 PXDN PXN PYCR1 PYY QDPR QRICH1 R3HCC1L RAB15 RAB20 RAB27A RAB2A RAB32 RAB36 RAB3B RAB3D RAB40AL RAB40B RAB5B RAB5C RAB7A RABEP1 RABEPK RABGAP1 RAC2 RAD51B RAE1 RAF1 RAMP3 RANBP10 RANBP9 RAP1B RAPGEF6 RARA RARB RARRES1 RASA2 RASGRP2 RASSF9 RAVER2 RBBP9 RBM12 RBM15 RBM22 RBM25 RBM38 RBP4 RBX1 RCAN1 RCN1 RCOR3 REC8 REG1A RELB RENBP REPS1 RERE RETN RETREG1 RETREG2 RFC2 RGCC RGL2 RGR RGS1 RGS10 RGS11 RGS2 RGS5 RHBDL1 RHBG RHD RHO RHOC RHOF RIMS3 RIPK2 RIPOR1 RIPOR2 RIT1 RMND5B RNASE1 RNASEH2B RNASET2 RND1 RND2 RNF10 RNF114 RNF125 RNF128 RNF141 RNF167 RNF186 RNF187 RNF208 RNF34 RNF39 RNH1 RNMT ROBO4 ROCK2 ROGDI ROM1 RORA ROS1 RPA1 RPA4 RPGRIP1 RPL17 RPL22 RPL23 RPL28 RPL29 RPL37 RPL38 RPL4 RPN1 RPN2 RPS11 RPS27L RPS6KA1 RPS8 RRAGA RRAGD RRBP1 RREB1 RRP12 RRP15 RRP1B RRS1 RSAD2 RSPH14 RSPH6A RSU1 RTEL1 RTL10 RTL8A RTL8C RUFY2 RUFY3 RUNX1 RUNX3 RWDD2B RXFP3 RXRA RYK S100A8 S1PR1 SACK1E SALL2 SAP130 SAP18 SARM1 SART1 SART3 SASH1 SBF1 SBNO2 SCAMP2 SCARB1 SCCPDH SCGB2A2 SCN1A SCN7A SCN8A SCNM1 SCRT1 SCTR SCUBE2 SDCBP SDF2L1 SDF4 SDHC SEC16A SEC24A SEC24D SEC61A1 SEC61A2 SECISBP2 SEL1L3 SEMA3B SEMA4G SEMA6C SEMA7A SEMG1 SENP3 SEPHS2 SERHL2 SERP1 SERPINA1 SERPINA3 SERPINB13 SERPINE1 SERPINE2 SERPINH1 SETD1B SEZ6L SEZ6L2 SF3A1 SF3B1 SF3B3 SFI1 SFPQ SFXN3 SGK2 SGSM2 SH2B2 SH2D3A SH3BP4 SH3GL1 SH3GL3 SH3GLB2 SH3PXD2A SH3TC2 SHC1 SHCBP1 SHH SHMT1 SHTN1 SI SIDT1 SIGLEC15 SIGLEC6 SIGLEC8 SIK3 SIKE1 SIPA1 SIPA1L1 SIPA1L3 SIRPA SIRT3 SIRT5 SIX2 SIX6 SKIC8 SKP1 SKP2 SLC10A3 SLC12A2 SLC12A7 SLC16A1 SLC16A4 SLC16A5 SLC17A5 SLC17A6 SLC17A9 SLC18A3 SLC19A1 SLC19A3 SLC1A1 SLC1A4 SLC20A1 SLC22A7 SLC23A2 SLC24A3 SLC25A13 SLC25A15 SLC25A16 SLC25A21 SLC25A23 SLC25A24 SLC25A37 SLC25A4 SLC26A3 SLC26A6 SLC27A2 SLC27A6 SLC2A3 SLC2A4RG SLC30A5 SLC31A1 SLC35D1 SLC35D2 SLC35E1 SLC35G2 SLC36A1 SLC37A4 SLC38A10 SLC39A14 SLC39A4 SLC39A7 SLC3A1 SLC43A1 SLC44A4 SLC46A3 SLC48A1 SLC49A3 SLC4A2 SLC4A4 SLC4A7 SLC52A2 SLC5A12 SLC66A1 SLC66A2 SLC67A1 SLC6A14 SLC6A20 SLC6A4 SLC6A9 SLC75A1 SLC7A11 SLC7A4 SLC7A7 SLC8A2 SLC8B1 SLC9A1 SLC9D1 SLCO2A1 SMAD6 SMARCC2 SMG7 SMPD1 SMPDL3B SMURF2 SNAP29 SNAPC3 SNCA SNCG SNN SNTA1 SNX15 SNX17 SNX19 SNX3 SOAT1 SOCS1 SOCS3 SORBS3 SORT1 SOS2 SOX3 SOX4 SOX9 SP110 SP140L SPACA9 SPAG11A SPAG9 SPATA2 SPATS2L SPCS3 SPDEF SPIB SPINK1 SPINK4 SPN SPOCK3 SPON1 SPPL2B SPRED2 SPRY1 SPRY4 SPSB3 SPTB SPTBN1 SRC SRCAP SRD5A2 SRD5A3 SREBF2 SRGN SRI SRPRA SRR SRRT SSBP1 SSBP2 SSBP3 SSX3 ST3GAL4 ST6GAL1 ST6GALNAC2 ST7L STAB2 STAR STAT1 STAT2 STAT3 STAT5A STAT6 STAU2 STC1 STEAP1 STIM1 STIP1 STK10 STK17A STK17B STMN3 STN1 STOM STS STUM STX16 STX1A STX3 SUGP1 SULT1A1 SULT1A2 SULT1B1 SULT1C2 SULT1E1 SUN2 SUOX SUPT20H SUPT4H1 SUSD4 SYCP1 SYDE1 SYMPK SYN2 SYN3 SYNGR1 SYNJ2 SYT17 SYTL2 SZRD1 TAAR2 TAB2 TACC2 TACR1 TAF1 TALDO1 TANK TAOK1 TAPBP TAS2R14 TAS2R4 TBC1D17 TBC1D30 TBC1D8B TBC1D9B TBX2 TBX3 TCF3 TCF7 TCF7L2 TCIM TCIRG1 TCL1B TDG TDRD3 TEAD3 TEK TENT5A TENT5C TESC TESK2 TEX11 TEX2 TFAP2B TFF1 TFF2 TFF3 TFPI TFPI2 TFPT TGFBI TGOLN2 TH THAP11 THBS1 THEMIS2 TIE1 TIGAR TIMELESS TIMM10B TIMP1 TIMP2 TINF2 TJAP1 TLE3 TLE6 TLK2 TLL2 TM4SF1 TM4SF20 TM4SF4 TM4SF5 TM9SF3 TMC5 TMCO6 TMEM109 TMEM11 TMEM134 TMEM144 TMEM176A TMEM176B TMEM184B TMEM185B TMEM248 TMEM254 TMEM43 TMEM62 TMEM63A TMEM80 TMEM97 TMPRSS3 TNFRSF10B TNFRSF10C TNFRSF11B TNFRSF12A TNFRSF14 TNFRSF1A TNFRSF1B TNFRSF21 TNFSF11 TNFSF13 TNK1 TNK2 TNKS TNNI3 TNNT1 TNNT3 TNPO1 TNS1 TNS3 TOP1 TOR3A TOR4A TOX3 TOX4 TP53 TP53AIP1 TP53I11 TP63 TP73 TPD52L2 TPGS2 TPK1 TPP1 TPSAB1 TRAF4 TRAF5 TRAIP TRAK1 TRAM2 TRANK1 TRAPPC10 TRD TREM2 TREX1 TRHDE TRIB1 TRIB2 TRIM13 TRIM15 TRIM23 TRIM27 TRIM3 TRIM31 TRIO TRIOBP TRIP11 TRMT2A TRNAU1AP TRPA1 TRPC3 TRPM3 TRPM4 TRPM6 TRPM8 TRPS1 TRPV4 TRPV6 TRRAP TSC2 TSC22D1 TSEN34 TSNAXIP1 TSPAN1 TSPAN13 TSPAN15 TSPAN3 TSPAN8 TSPYL4 TSR2 TTC21B TTC22 TTC38 TTC39A TTLL4 TTN TUBA8 TUBAL3 TUBB6 TUBGCP4 TULP2 TXNRD1 TYK2 TYRO3 UBAC1 UBAP1 UBAP2L UBE2D2 UBE2D3 UBE2G1 UBE2G2 UBE2J1 UBE2L6 UBE2M UBE3A UBE3B UBE4B UBN1 UBOX5 UCP2 UGGT1 UGT2B15 ULK2 UNC119B UNC45A UPF3A URGCP USE1 USH1C USP10 USP18 USP2 USP21 USP34 USP4 USP5 UTP25 UTY VAMP1 VAMP2 VAMP3 VAMP4 VAPB VAT1 VAV2 VCAN VDAC3 VDR VEGFA VEGFB VIL1 VILL VIPR2 VLDLR VN1R1 VNN1 VNN2 VOPP1 VPS13A VPS13C VPS13D VPS35L VPS37A VPS50 VPS52 VRK3 VWA1 WARS1 WASF1 WASF2 WBP2 WDR1 WDR13 WDR26 WDR33 WDR59 WDR76 WFDC8 WHR1 WIPF2 WIPI2 WIZ WNK1 WNT2B WNT4 WNT6 WRNIP1 WSCD1 WTAP WWC1 WWOX WWP2 WWTR1 XBP1 XCL1 XPNPEP1 XPO7 XRCC4 XYLT1 YBX3 YIPF4 YLPM1 YPEL1 YTHDC2 YTHDF1 YWHAH YY1AP1 ZBTB24 ZBTB40 ZC3H12A ZCCHC14 ZDHHC6 ZFAND5 ZFP36L2 ZFTRAF1 ZFYVE21 ZGPAT ZKSCAN1 ZMAT4 ZMIZ1 ZMYM3 ZNF10 ZNF134 ZNF16 ZNF160 ZNF165 ZNF174 ZNF214 ZNF219 ZNF223 ZNF230 ZNF253 ZNF280B ZNF337 ZNF34 ZNF395 ZNF410 ZNF446 ZNF467 ZNF471 ZNF473 ZNF500 ZNF512B ZNF529 ZNF556 ZNF589 ZNF611 ZNF669 ZNF672 ZNF721 ZNF74 ZNF75D ZNF771 ZNF787 ZNF79 ZNHIT1 ZNHIT3 ZSCAN12 ZSCAN18 ZSCAN32 ZSWIM1 ZSWIM8 ZZEF1

Column: 1756-0500-4-471-S5.XLS-sourceBatch660110-Esophageal_adenocarcinoma_vs_Barrett_s_esophagus_Kimchi_E_T_et_al
Caption: In the total of 7**5**  Additional file 5Table S4. 72 differentially expressed gene sets  Click here for file
Genes (1944): AACS AARSD1 ABCB8 ABCG4 ABHD10 ABHD17B ABHD5 ABHD6 ABHD8 ABI2 ABLIM1 ABR ACAA1 ACACB ACOT7 ACP3 ACSL1 ACSM5 ACTL6A ACTMAP ACTR1A ACVR1B ADAM15 ADAM22 ADAMTS6 ADAR ADD3 ADGRD2 ADGRF1 ADGRL2 ADH1B ADH6 ADH7 ADISSP ADO ADORA2B ADRB2 ADSL AGPAT1 AGPAT3 AGRN AGTR2 AHCYL2 AHI1 AHNAK AHNAK2 AICDA AIF1 AIMP2 AIP AK5 AKR1B10 AKR1C1 AKR1C2 AKTIP ALDH3A1 ALDH3A2 ALDH3B2 ALG3 ALG5 ALG8 ALOX12 ALPG ALPK3 AMZ2 ANGEL1 ANGPT2 ANGPTL4 ANKRD10 ANKRD40 ANKZF1 ANO10 ANP32E ANXA1 AP2A2 AP2B1 AP3M2 AP4M1 APBA2 APBA3 APC2 APCS APEH API5 APMAP APOBR APOC1 APOL3 APPBP2 AQP3 AQR ARF4 ARF6 ARG2 ARHGAP1 ARHGAP4 ARHGDIA ARHGEF2 ARID1A ARIH1 ARL4D ARL6IP4 ARMC8 ARPC1B ARPC2 ARPC3 ARPC4 ART4 ASCL1 ASIC1 ASNS ASPA ASPHD1 ASPSCR1 ASXL1 ATAD5 ATF7IP ATG12 ATG5 ATIC ATM ATMIN ATOSB ATP10D ATP11A ATP12A ATP2A3 ATP5F1A ATP5F1E ATP5MC3 ATP5PB ATP5PO ATP6V0A4 ATP6V0D1 ATP6V0E2 ATP6V1D ATP6V1G1 ATR ATRNL1 ATRX ATXN2L AURKB AVPR2 B3GAT3 B4GALT4 B4GALT7 B9D2 BABAM1 BAG1 BAG3 BAG6 BAIAP2 BAIAP3 BANF1 BARD1 BAZ1B BBC3 BBOX1 BCAP31 BCAS4 BCKDHB BCL2 BCL7C BCR BDH1 BDKRB2 BECN1 BGN BICD2 BID BIN1 BIRC3 BIRC5 BLK BLM BLNK BLVRA BMP5 BMP6 BMP7 BMP8A BNC1 BNIP3 BORA BRD7 BRF1 BRF2 BRME1 BSDC1 BST1 BTBD2 BTBD8 BTK BTN2A1 BTN2A2 BTRC BUB1 BUB3 BUD23 BUD31 BZW2 C14orf93 C1GALT1 C1QA C1QB C1QL1 C1orf116 C1orf50 C1orf56 C2 C3 C3AR1 C5orf15 CA12 CABYR CACNA1A CACNG4 CACYBP CADM3 CALML3 CALR CAMKMT CAMLG CAMSAP1 CAMTA1 CANX CAPN1 CAPN2 CAPRIN1 CAPZB CARD8 CARS2 CAST CAV1 CBFA2T2 CBFB CBR1 CBS CBX3 CBX4 CCDC121 CCDC15 CCDC22 CCDC28B CCDC57 CCDC90B CCHCR1 CCNA1 CCNG2 CCNT2 CCP110 CCT6A CD180 CD226 CD24 CD247 CD300A CD44 CD59 CD6 CD63 CD74 CD84 CD86 CD9 CDA CDC14A CDC7 CDH1 CDH6 CDH9 CDIPT CDK14 CDK2 CDK5R1 CDK5RAP1 CDKAL1 CDKN1A CDKN3 CDYL CEACAM1 CELSR2 CELSR3 CENPA CENPF CENPI CEP170 CEP57 CEP85 CES2 CHAF1A CHD4 CHEK1 CHERP CHIC2 CHMP7 CHPF CHRNA3 CHRNA9 CIAO1 CIAO2B CIB2 CIDEB CIDEC CIRSR CKAP2 CKAP5 CKLF CKS1B CLASRP CLCA2 CLCA4 CLCN4 CLCN7 CLDN1 CLEC4M CLIC3 CLIP1 CLIP2 CLN6 CLN8 CLTB CMAS CNGB3 CNN3 CNNM2 CNOT2 CNOT4 CNPY2 CNPY3 CNTN5 COA1 COBLL1 COG7 COIL COL10A1 COL11A1 COL16A1 COL17A1 COL4A3 COL9A2 COLGALT1 COQ4 COQ8A COX11 COX7B CPA1 CPSF1 CPSF4 CRABP2 CRADD CRBN CRCT1 CREB3L2 CREBBP CREBZF CRISP3 CRK CRNN CRY2 CRYAB CRYBG2 CRYGB CSE1L CSF1 CSHL1 CSNK1A1 CSRP2 CST1 CST2 CST4 CSTA CSTB CSTF1 CSTPP1 CTBP2 CTDSP1 CTDSPL CTNNA1 CTNNBIP1 CTNND1 CUL7 CUL9 CUTA CWH43 CXCL9 CXCR2 CYB5A CYB5R1 CYBC1 CYLD CYP11A1 CYP26B1 CYP27A1 CYP2C18 CYP2C9 CYP4B1 CYP4F3 CYTH1 DAPK3 DCAF10 DCK DCLRE1C DCTN3 DCTPP1 DDAH2 DDIT4 DDX10 DDX11 DDX3X DDX4 DDX49 DDX54 DDX56 DEFB1 DEFB4A DENR DESI1 DGKA DGUOK DHCR24 DHPS DHRS9 DHX40 DIO2 DKC1 DKK4 DLG5 DLGAP5 DMTF1 DNA2 DNAJA2 DNAJB6 DNAJC1 DNAJC2 DNAJC22 DNASE2 DNMT1 DNPH1 DOK1 DPAGT1 DPP6 DPY19L1 DPY19L4 DR1 DRAM1 DRD2 DRD4 DSC2 DSC3 DSCC1 DSG1 DSG3 DSP DST DSTYK DTL DUOX1 DUSP1 DUSP11 DUSP12 DUSP7 DVL1 DVL2 DXO DYNC2LI1 DYNLRB1 DYRK1A DYRK2 DZIP3 EBNA1BP2 ECM1 ECT2 EDA EDEM2 EDRF1 EEF1D EFCAB11 EFCAB14 EFHC2 EFNA1 EFS EGR4 EHD1 EHD3 EHD4 EIF2AK1 EIF2S2 EIF3B EIF4E EIF4G1 EIF4G2 ELAC2 ELK3 ELL2 ELOA ELOB EMC1 EML3 EMP1 EMP2 ENDOD1 ENDOU ENGASE ENO1 ENO2 ENOX1 ENOX2 ENSA ENTPD3 ENTPD7 ENY2 EPAS1 EPB41 EPB41L2 EPB41L4A EPHA2 EPHB4 EPHX3 EPN2 EPRS1 EPS8L1 EPS8L2 EREG ERGIC3 ERLIN1 ERLIN2 ESD ESM1 ESRP2 ETHE1 ETS2 ETV5 ETV7 EVI2A EVL EVPL EXO1 EXOG EXOSC2 EXOSC8 EXOSC9 EZH2 EZR F3 FABP3 FABP5 FAM174B FAM174C FAM50A FAM53C FANCA FANCI FANCL FARP1 FARSA FASTKD4 FAT2 FBN2 FBXL4 FBXO11 FBXO41 FBXO5 FBXW10B FBXW11 FCHO1 FECH FETUB FGF1 FGF7 FGFBP1 FGFR2 FGFR4 FIRRM FKBP9 FLAD1 FLG FLOT1 FLOT2 FMO2 FOXD2 FOXE1 FRMD8 FST FTL FUBP1 FUT3 FUT6 FYB1 FZD1 FZD10 FZD2 GAB1 GABPB1 GAD1 GALK2 GALNT14 GALR3 GANAB GAPVD1 GAREM1 GART GAS2L1 GAS7 GATA3 GATAD1 GCA GDPD3 GEMIN6 GFM1 GFOD1 GFOD2 GFRA2 GGA2 GGCX GHITM GINS1 GINS2 GJA1 GJB3 GJB5 GLA GLI1 GLP1R GLTP GLUD1 GLUD2 GLUL GM2A GMNN GMPS GNA12 GNA15 GNAI3 GNB1 GNB5 GNG10 GNPAT GNPDA1 GPATCH4 GPC4 GPD2 GPLD1 GPR137 GPR143 GPR161 GPR171 GPR63 GPR65 GPR85 GPR87 GPRC5C GPX3 GPX5 GRAMD4 GRB10 GRB14 GRHPR GRIA3 GRIK5 GRM8 GSAP GSK3A GSN GTF3A GTSE1 GUSB GYS2 H1-2 H2AZ2 H2BC12L H4C1 H4C8 HACL2 HADHB HAUS5 HAUS7 HBE1 HCAR3 HCCS HCFC1R1 HCN4 HDAC2 HDAC7 HDDC2 HEATR1 HEATR3 HEBP2 HELZ HEMK1 HEXA HEXIM1 HFE HGF HIGD1A HJURP HLA-DMA HLA-DMB HLA-DQB1 HLA-DRB1 HLTF HMGB1 HMGB2 HMGB3 HMGN3 HMGXB3 HMHB1 HMMR HNRNPA1 HOMER2 HOPX HOXB7 HP1BP3 HPF1 HPGD HPN HPSE HS1BP3 HS2ST1 HS3ST1 HSF1 HSP90AA1 HSPA4 HSPA4L HSPA5 HSPA9 HSPB1 HSPB8 HSPBAP1 HSPBP1 HSPD1 HSPE1 HTR1B HTRA2 ICA1 ICAM5 ICOSLG ID1 ID4 IDH3A IDO1 IFIT5 IFRD1 IFT20 IFT52 IFT57 IFT70A IGF2R IGFBP3 IGFLR1 IGSF3 IL13RA1 IL15RA IL17A IL18 IL1A IL1B IL1R2 IL1RN IL2 IL36G IL36RN ILF3 ING4 INKA2 INPP1 INPP5B INSR INTS1 INTS3 IPO9 IPPK IQCK IQGAP1 IQSEC2 IRF1 IRF3 IRF6 IRX4 IRX5 ITGB3 ITGB3BP ITGBL1 ITM2B IVL JADE1 JADE2 JAG1 JMJD4 JRK JRKL JTB KANK1 KAT8 KAZN KCNAB2 KCNG1 KCNIP1 KCNK7 KCTD15 KCTD5 KDELR2 KDM5B KEAP1 KHNYN KIF14 KIF18B KIF1A KIF20B KIF22 KIF24 KIF2C KIR2DL4 KIR2DS1 KIR3DS1 KLF3 KLF4 KLF8 KLHL11 KLHL22 KLHL24 KLHL25 KLHL35 KLHL41 KLK10 KLK11 KLK12 KLK13 KLK5 KLK7 KLK8 KMT2A KMT5A KNTC1 KPNA1 KPNB1 KRABD4 KRIT1 KRT10 KRT13 KRT14 KRT15 KRT16 KRT17 KRT23 KRT4 KRT5 KRT6A KRT6B KRT75 KRT76 KTN1 KYNU LAD1 LAGE3 LAMP1 LAMTOR2 LAPTM4B LARGE1 LARS1 LAS1L LBR LCMT1 LEPROTL1 LFNG LILRB4 LILRB5 LMAN2 LMAN2L LMF2 LMNB1 LMO2 LONP1 LPAR6 LRP10 LRP3 LRP5 LRPPRC LRRC14 LRRC31 LRRC61 LRRC8E LRRFIP1 LSM14A LSM2 LSM4 LSM5 LSM7 LSS LTA4H LTB4R LTK LUC7L3 LY6D LY6G5C LYPD3 LYRM1 LYRM9 LYZL6 LZTR1 MACF1 MAD1L1 MAD2L1 MAEA MAGEB3 MAGI1 MAL MALL MALT1 MAN2A2 MAN2B1 MAOA MAP1A MAP2K1 MAP2K4 MAP3K6 MAP3K7 MAP4K2 MAP7D1 MAPK1 MAPK11 MAPK14 MAPK1IP1L MAPK3 MAPK4 MAPK6 MAST2 MAST4 MATN3 MATR3 MAX MBD1 MBD2 MBD5 MBTPS1 MCC MCL1 MCM10 MCM2 MCM3 MCM6 MCM7 MDC1 MEA1 MEAK7 MED13L MED16 MED6 MEF2D MEOX1 MEST METAP1 METRN METTL13 METTL18 MFAP3L MFN2 MICALL1 MICB MID1 MINDY1 MKI67 MLH3 MLX MMP11 MMP17 MMP24 MNX1 MORC2 MPHOSPH9 MPP2 MPZL2 MR1 MRE11 MREG MRM2 MRM3 MRNIP MRPL2 MRPL39 MRPL57 MRPS14 MRPS18A MRPS30 MRS2 MSANTD2 MSH6 MSLN MST1 MT1X MTCP1 MTERF3 MTHFD2 MTMR1 MTMR4 MTSS1 MUC6 MXD1 MXD3 MXRA5 MYBL2 MYD88 MYF6 MYG1 MYH7B MYH9 MYO1E MYO7A MYOF MYRF MYT1L N4BP1 N4BP2L2 NAA40 NAB1 NABP2 NAGA NAGLU NALF1 NAMPT NAPA NARF NASP NAT10 NAT9 NBPF10 NCAPD3 NCAPH2 NCBP2 NCKIPSD NCR3 NDC80 NDRG2 NDRG3 NDRG4 NDST1 NDUFC1 NDUFS8 NEBL NECTIN1 NEDD4L NEK2 NEMP1 NENF NET1 NEU3 NEURL1 NFATC1 NFE2L3 NFKBIE NFRKB NFYA NGLY1 NHERF1 NHLH1 NHLRC2 NINJ1 NIPBL NIT2 NKAIN1 NLE1 NLK NMB NMI NMT2 NMU NOL8 NOP16 NOP56 NOS1 NOSIP NOTCH2 NOVA1 NPAT NPEPPS NPHS2 NPM1 NR0B1 NR5A2 NRDC NRG1 NRSN2 NSD3 NSL1 NSUN5 NTAQ1 NTHL1 NTRK2 NUCB1 NUDC NUDT18 NUFIP1 NUP107 NUP160 NUP188 NUP210 NUP43 NUP62 NUSAP1 NVL NXN NXT1 NYX OBI1 OCA2 OGFOD3 OGG1 OLFM1 OPA1 OPA3 OPCML OR10J1 OR1D2 OR2B6 OR2H1 ORC3 ORC5 OSBPL3 OSGEP OSTF1 OTUB2 OVOL1 OXLD1 OXSR1 P2RX1 P2RX3 P2RY2 P3H1 P3H2 P4HA1 PAEP PAFAH1B1 PAFAH1B3 PAGE4 PAIP1 PAK3 PALMD PAM16 PAN2 PANK3 PAPOLG PAPPA PAQR4 PARD3 PARN PARP1 PARPBP PATZ1 PAWR PAX9 PBX1 PBXIP1 PC PCBP1 PCCA PCDH11Y PCDHA9 PCDHB1 PCDHB3 PCDHGA3 PCNA PCNX2 PCSK1N PCYT1A PDCD1LG2 PDCD6IP PDE4D PDE4DIP PDE6D PDE6H PDIA2 PDIA4 PDLIM1 PDLIM2 PDLIM5 PDS5B PELP1 PERP PFDN2 PFDN4 PFDN6 PFKFB2 PGAM1 PGAP1 PGD PHACTR2 PHC3 PHF1 PHF20 PHF21A PHF3 PHIP PHKG2 PHLDA1 PHTF2 PI3 PIAS4 PIGC PIGQ PIGT PIMREG PIN4 PIP5K1A PIP5K1B PITPNA PITX1 PKD1 PKP1 PKP3 PLA2G15 PLAAT2 PLAT PLCB1 PLCD1 PLCH2 PLCXD1 PLD1 PLD3 PLEC PLEKHM1 PLIN3 PLOD3 PLPBP PLSCR2 PLXNA2 PLXNA3 PLXNC1 PMS1 PNISR PNKP PNP POLA2 POLD1 POLE2 POLG2 POLQ POLR2C POLR2D POLR2K POLR3G POLRMT POMZP3 POP1 POP7 POT1 POU2F2 PPARD PPEF1 PPIA PPIF PPIH PPL PPM1F PPM1H PPME1 PPP1R13L PPP1R3C PPP2R1B PPP2R2A PPP2R3A PPP4R1 PPP4R3B PPP5C PPT1 PRC1 PREP PRICKLE3 PRIM1 PRKAA1 PRKCA PRKCD PRKCH PRKCSH PRMT2 PRMT5 PRNP PROCR PRODH PROP1 PRPF31 PRPF40A PRPF6 PRPS1 PRPS1L1 PRPS2 PRR11 PRRG4 PRSS53 PRUNE1 PSEN1 PSEN2 PSIP1 PSMA2 PSMA7 PSMB4 PSMB9 PSMC1 PSMC3IP PSMD1 PSMD4 PSMD5 PSMD6 PSMD9 PSME3 PSPC1 PSPH PSRC1 PTDSS2 PTGER3 PTGS1 PTHLH PTMA PTOV1 PTP4A2 PTPN13 PTPN21 PTPN6 PTPRN PTPRR PTPRZ1 PTRH2 PURA PUS3 PUS7 PVR PXMP4 PYCR1 PYCR3 PYGL PYGO1 QTGAL QTRT2 R3HCC1 R3HDM1 RAB11A RAB11FIP2 RAB14 RAB20 RAB22A RAB25 RAB27A RAB35 RAB36 RAB38 RAB40B RAB5A RAB5C RAB6A RABEP2 RABEPK RABGGTA RAD21 RAD23A RAD23B RAD51 RAD51B RAD51D RAD54B RAD54L RALB RALGDS RALY RAMP1 RANBP2 RANBP9 RAP2B RAPGEFL1 RARB RARG RASAL1 RASAL2 RASGRP2 RASSF7 RBBP4 RBBP9 RBCK1 RBFOX2 RBL1 RBM12 RBM22 RBM25 RBM26 RBM39 RBM4 RBM42 RBMX2 RBP1 RBPJ RCBTB1 RCN1 RCOR1 RECK RELA RENBP REPIN1 RER1 RETREG2 REX1BD RFC3 RFC4 RFX2 RFX5 RFX7 RGS16 RGS20 RGS3 RHAG RHBDF1 RHBDL1 RHCG RHOA RHOBTB1 RHOBTB2 RHOD RIBC2 RIC3 RIOK3 RIOX2 RIPPLY3 RNASEH2A RNF11 RNF141 RNF220 RNF6 ROCK1 RPA3 RPGRIP1L RPIA RPL10 RPN1 RPN2 RPP25 RPRD2 RRAD RREB1 RRM2 RRP12 RSAD1 RUNX1 RUNX2 RUSF1 RUVBL1 RXYLT1 S100A12 S100A14 S100A2 S100A7 S100A8 S100A9 SAFB SARDH SARM1 SART1 SART3 SASH1 SAXO6 SAYSD1 SBF1 SCAMP1 SCAMP3 SCARB1 SCCPDH SCD SCEL SCGB1A1 SCN10A SCNM1 SCNN1A SCNN1B SDC1 SDC4 SDHC SDS SEC24B SEC62 SEMA4F SEMA5A SENP5 SEPHS2 SERGEF SERP1 SERPINA3 SERPINB1 SERPINB13 SERPINB2 SERPINB3 SERPINB4 SERPINB5 SERPINB8 SET SETD5 SEZ6L2 SF3A2 SF3A3 SF3B2 SFN SFRP4 SFTPC SGF29 SGK1 SGPL1 SH2B1 SH2B2 SH2D2A SH3BGRL3 SH3GL3 SH3GLB1 SHARPIN SHB SHISAL1 SHOX2 SIAH1 SIGLEC1 SIGLEC7 SIK2 SIRAL2 SIRT3 SIRT4 SIRT6 SKAP2 SLAMF1 SLAMF8 SLC11A2 SLC12A7 SLC12A9 SLC16A2 SLC16A6 SLC17A1 SLC19A1 SLC22A1 SLC24A3 SLC25A14 SLC25A30 SLC25A36 SLC25A38 SLC25A4 SLC31A2 SLC35E1 SLC35F6 SLC38A10 SLC38A2 SLC39A4 SLC39A8 SLC45A2 SLC4A2 SLC5A12 SLC61A1 SLC68A1 SLC6A1 SLC7A8 SLC9A7 SLCO1B3 SLCO2A1 SLCO2B1 SLCO4C1 SLF2 SLK SLURP1 SMAD2 SMAD3 SMAGP SMARCAL1 SMARCC2 SMC2 SMG5 SMG7 SMG9 SMIM7 SMPD1 SMS SMYD3 SMYD5 SNRNP200 SNRNP25 SNRNP70 SNRPA SNTG1 SNW1 SNX10 SNX3 SOAT1 SOCS5 SOCS6 SON SORD SOS2 SOX15 SOX3 SOX4 SP1 SP100 SP110 SP3 SPAG5 SPG21 SPINK5 SPN SPOCK3 SPOUT1 SPR SPRR1A SPRR1B SPRR2B SPRR3 SPTAN1 SPTLC2 SPTLC3 SQLE SQOR SRD5A1 SRD5A2 SRGAP2 SRPRB SRSF11 SRSF7 SSB SSRP1 SSTR4 SSX2IP ST3GAL1 ST6GAL1 ST7 STAG2 STAU1 STIL STK17A STK24 STK3 STN1 STX8 STYXL1 SUGP2 SULF1 SULT2B1 SUMO1 SUPT3H SUPT5H SUSD4 SUSD6 SVIL SYCP2 SYMPK SYNDIG1 SYNGR1 SYNGR3 SYNJ2 SYPL1 SYT17 SZRD1 TACSTD2 TAF10 TAF11 TAF2 TAF4 TAF7 TAF9B TAOK2 TAP2 TAPBP TAPT1 TARBP2 TARS2 TAX1BP1 TAX1BP3 TBC1D19 TBC1D2 TBC1D30 TBC1D31 TBCE TBL2 TBX3 TCF25 TCF3 TCN1 TCOF1 TCP1 TEF TEX11 TF TFAP2C TFB1M TFDP3 TFPT TFRC TGFA TGIF1 TGM1 TGM2 TGM3 TGM4 TGM5 TGOLN2 THADA THAP7 THBD THEM6 THOC1 THOP1 THRA THSD4 THUMPD1 TIA1 TIAM1 TICAM1 TIMCC TIMELESS TIMM10 TIMM17A TIMM17B TIMM44 TJAP1 TJP1 TK1 TLE4 TM2D1 TM7SF2 TM9SF1 TMBIM6 TMCO1 TMCO6 TMEM123 TMEM161A TMEM186 TMEM243 TMEM254 TMEM40 TMEM45A TMEM63A TMEM94 TMEM97 TMEM9B TMOD3 TMPRSS11D TMPRSS11E TMPRSS3 TMPRSS5 TNFAIP1 TNFSF14 TNIK TNN TNNC1 TOLLIP TOP2A TOP3B TOPBP1 TP53AIP1 TP53BP1 TP53I11 TP53I3 TP63 TPD52L1 TPGS2 TPM4 TPX2 TRA2B TRADD TRAF2 TRAF5 TRAPPC10 TRAPPC14 TRAPPC6A TRAT1 TREM2 TRIM16 TRIM27 TRIM28 TRIM29 TRIM37 TRMT1 TROAP TRPA1 TRPC1 TRPM3 TRPM6 TSEN34 TSG101 TSHB TSN TSNAX TSPAN13 TSPAN14 TSPYL2 TSR1 TSR3 TSSK1B TTC1 TTC31 TTC33 TTC39A TTC9 TTI1 TTK TTLL3 TTLL4 TTPAL TUBB2A TUBB4B TUBB6 TUBD1 TXK TXN2 TYMS U2SURP UBA6 UBAP1 UBE2A UBE2C UBE2D2 UBE2D3 UBE2G1 UBE2H UBE2K UBE2N UBE3A UBE3B UBFD1 UBOX5 UBTF UBXN1 UCP3 UGGT2 UIMC1 UMPS UNC13B UPF3B UPK1A UPK1B UQCRFS1 URB2 URI1 USB1 USP1 USP2 USP21 USP22 USP24 USP34 USP36 USP39 USP6NL USP7 UTP25 UVRAG VAMP3 VARS1 VAV3 VCP VDAC2 VEGFA VGLL4 VLDLR VOPP1 VPS11 VPS13D VPS4B VPS53 VPS72 VRK1 VRTN VSNL1 WASF2 WDCP WDFY3 WDHD1 WDR1 WDR19 WDR5B WDR74 WDR76 WDR91 WEE1 WIPF1 WIPI2 WNK1 WNT5A WRN WSB1 WSB2 XAB2 XPO1 XRCC2 XYLT2 YBX3 YIPF5 YWHAB YWHAQ YWHAZ ZBTB20 ZBTB24 ZBTB48 ZBTB5 ZC2HC1A ZC3H11A ZCCHC14 ZCWPW1 ZDHHC4 ZFAND1 ZFP36L2 ZFYVE21 ZMYM1 ZMYM4 ZMYM6 ZNF112 ZNF134 ZNF14 ZNF148 ZNF157 ZNF185 ZNF207 ZNF22 ZNF222 ZNF232 ZNF235 ZNF239 ZNF267 ZNF280B ZNF292 ZNF318 ZNF358 ZNF410 ZNF419 ZNF444 ZNF473 ZNF506 ZNF587 ZNF629 ZNF652 ZNF668 ZNF672 ZNF688 ZNF692 ZNF701 ZNF749 ZNF750 ZNF764 ZNF768 ZNF787 ZNF84 ZNHIT1 ZNHIT2 ZRSR2 ZXDC ZZEF1 ZZZ3
